Gene lists read by software from the paper's tables and supplementary files (Rummagene). Names were converted to human gene symbols, whatever the organism studied; row order is not kept.

Genes (5): ATF4, EIF2AK3, GAPDH, FAS, DDIT3
Column: 12192_2022_Article_1286.nxml--Primer
Caption: The mRNA expression of activating transcription factor 4 (ATF4), inositol-requiring enzyme-**1**  Primer sequences used for RT-PCRATF4IRE-1αAMPKSplice xbp-1PERKPPAR-αFASCHOPGAPDH

Paper: PMC9485504
